Paper: PMC8973756
Source: Rummagene, which extracts columns of genes from supplementary tables. Genes are given as human symbols even where the study used another organism, and not in the table's order.

Column: KBIE_13_2044274.nxml--Gene
Caption: Primers of internal control and osteogenesis-related markersGAPDHALPRUNX2OPGOPNOCN
Genes (5): BGLAP, GAPDH, RUNX2, SPP1, TNFRSF11B
